Paper: PMC12669961 (part 2 of 3)
Source: Rummagene, which extracts columns of genes from supplementary tables. Genes are given as human symbols even where the study used another organism, and not in the table's order.

Column: develop-152-204735-TableS1.xlsx-Week_9-Unnamed_41
Genes (190): A2M ABCG1 ADCY4 ADGRF5 ADGRL4 AFAP1L1 AFDN ARHGAP27 ARHGAP29 ARHGAP31 ARHGEF7 ARL15 ASAP1 B2M BCAM BNIP3L CALCRL CARD8 CASP10 CAVIN1 CAVIN2 CCNY CD36 CDC42EP3 CDC42SE2 CDH5 CDK17 CDYL2 CFLAR CHKA CHST15 CLDN5 CNKSR3 COL4A1 COL4A2 CRIM1 DDX5 DIPK2B DOCK6 DOCK8 DOCK9 DYSF EBF1 ECE1 ECSCR EFNA1 EGFL7 EGLN1 ELK3 ELMO1 EMCN ENG EPAS1 EPS15 ERG ETS1 FCGRT FGD5 FKBP9 FLI1 FLT4 FOXO1 FRMD4B GAB3 GALNT18 GIMAP4 GNA12 GNAI2 GPRIN3 HERC1 HIF1A HIPK2 HLA-A HLA-B HLA-E ICAM2 IGFBP7 IL6ST INPP5D IQSEC1 IRAK3 ITGA5 ITPR2 ITSN2 JAK1 KANK3 KDM7A KDR KLF6 LIMCH1 LMBR1 LRCH1 LRMDA LRRC8C LRRFIP1 LUZP1 LYN LYVE1 MAN1A1 MAP3K3 MAP4K2 MAST4 MCF2L MCTP1 MEF2C MGAT1 MICAL2 MMRN1 MRC1 MSN MYCT1 MYH9 NAV1 NFATC1 NFATC2 NFKB1 NPAS3 NR5A2 NRP2 PDE2A PDE8A PECAM1 PELI2 PGM5 PIEZO1 PITPNC1 PLA2G4C PLXND1 PODXL PPP1R13B PPP1R16B PRCP PRKAG2 PRKCH PROX1 PRXL2A PTPRB PTPRE RAP1B RAPGEF4 RAPGEF5 RASGRP3 RIN3 RNF213 RPH3AL RPS6KA2 RREB1 RSRP1 SCARF1 SEC14L1 SELENOP SETD3 SFMBT2 SH2B3 SH3TC1 SHANK3 SHE SLC22A23 SLC2A3 SMARCA2 SNRK SNX25 SNX9 SP100 SPTLC2 ST3GAL1 ST6GAL1 STAB1 STIM2 TACC1 TBC1D1 TBC1D4 TEK TFPI THSD1 TIE1 TJP1 TMOD3 TNFRSF1B TNIP1 TRAPPC10 TRMT9B TSPAN14 VAV3 VWF WNK1 YES1 ZBTB46 ZC3HAV1 ZDHHC14

Column: develop-152-204735-TableS1.xlsx-Week_15-Unnamed_1
Genes (184): ABI3BP ADAM33 ADAMTS12 ADAMTS19 ADAMTS2 ADAMTSL3 ADCY2 ADGRA2 ARHGAP10 ARHGAP21 BCHE BICC1 BMP6 BNC2 BOC CACHD1 CCDC80 CDH11 CDH18 CDH8 CDK14 CHSY3 CLMP CMYA5 COL14A1 COL16A1 COL1A1 COL1A2 COL21A1 COL3A1 COL5A1 COL5A2 COL6A1 COL6A2 COL6A3 COLEC12 DCC DCHS2 DCN DDR2 DENND2A DLC1 DNM1 DOCK1 DOK5 DPP10 EHBP1 ELN EXT1 FAM110B FAT4 FBLN1 FBN1 FBN2 FGF7 FGFR1 FHL1 FHOD3 FMNL2 FN1 FNDC3B FOXP2 FREM1 FRMPD4 GALNT17 GHR GLCCI1 GLI2 GLI3 GPC6 GRK5 GUCY1A1 GUCY1B1 GXYLT2 HEG1 HMCN1 IL1RAPL2 IQGAP2 ITGA4 ITGA8 ITGA9 ITPR1 KAZN KCNN3 KHDRBS2 KLF12 LAMA2 LAMA4 LAMB1 LHFPL2 LHFPL6 LRP1 LRRC7 LTBP4 LUZP2 MAP3K20 MAST4 MATN2 MCC MED13L MEIS1 MEIS2 MMP16 MN1 MOXD1 MRC2 MYO16 MYO9A NAV3 NCKAP5 NCOA1 NELL1 NFIA NFIB NFIX NKAIN3 NRK NWD2 OSBPL10 PALLD PBX1 PBX3 PCDH7 PDE3A PDGFRA PDZRN3 PHACTR2 PID1 PIEZO2 PLAGL1 PLCL1 PLPP3 PRDM6 PREX2 PRICKLE1 PRKG1 PTPRK RBFOX2 RBMS2 RCAN2 RHOBTB3 ROBO1 ROBO2 ROR1 ROR2 RORA RUNX1T1 SAMD5 SCN7A SEC24D SEMA3A SEPTIN11 SETBP1 SFMBT2 SGCD SLIT2 SLITRK5 SORCS2 SPARC SPARCL1 SPATS2L SPON2 SSBP2 STAMBPL1 SULF1 SVEP1 TCF21 TCF7L1 THBS2 THSD4 TLN2 TMEM132C TMTC2 TRERF1 TRPC6 TRPS1 TSHZ2 TTC28 UBE2E2 VCAN VPS13B VSTM4 ZFPM2 ZNF385D

Column: develop-152-204735-TableS1.xlsx-Week_15-Unnamed_5
Genes (179): ABCC9 ABTB2 ACTA2 ADAMTS19 ADAMTSL3 ADCY5 ADGRA2 AFF3 ANKRD44 ANO1 ANTXR1 ANTXR2 ASB3 ATP10A BCHE BMP5 BMPR1A BMPR1B BOC C1QTNF7 CACNA1C CACNA1D CACNB2 CACNB4 CADPS2 CASK CD34 CDK14 CHRM3 CLMP CNTNAP4 COL19A1 COL3A1 COL5A2 COL6A1 COL6A2 COL6A3 COLEC12 DDHD1 DGKB DISP1 DLG2 DLGAP1 DOCK6 DOCK7 DOK6 DPP10 ECHDC2 EHBP1 ELN EML4 ENOX1 EPHA3 ETV1 FANCC FAT3 FBN1 FBN2 FGF1 FGF14 FGF2 FHL1 FMNL2 FN1 FOXP1 FOXP2 FRMPD4 FXYD6 GDNF GFOD1 GFRA1 GLCCI1 GLI2 GLI3 GPC3 GPC6 GUCY1A1 GUCY1B1 HIVEP1 HMGCLL1 HPSE2 HUNK IL1RAPL1 IL1RAPL2 IQGAP2 IRAG1 ITGA8 ITGA9 ITPR1 KANK2 KCNT2 KHDRBS2 KIF26B KIT LAMB1 LARGE1 MAGI2 MCC MDFIC MED13L MEIS1 MEIS2 MMP16 MPPED2 NAALAD2 NAV3 NFIA NRG1 NRK NTM OLFML2B OXR1 PALLD PAPLN PARD3B PAWR PBX1 PDE1A PDE3A PDE5A PDGFRA PID1 PKN2 PLAGL1 PLCE1 PPP1R12A PRICKLE1 PRKAR2B PRKCQ PRKD1 PRKG1 PTCH1 PTGER3 PTPN12 PTPRD RBFOX3 RBPMS RCAN2 REDIC1 REV3L RHOBTB3 RORA RUNX1T1 SAMD5 SCMH1 SCN7A SEMA3A SETBP1 SFMBT2 SLC12A2 SLC24A3 SLC2A13 SLC38A1 SLIT2 SNCAIP SOBP SORBS1 SORCS2 SPARCL1 SPATS2L SPOCK3 STAMBPL1 TBX5 TIAM1 TLL1 TMEM132C TMEM135 TNS3 TOX TPBG TPM1 TRPS1 TTC28 VCAN VWA8 ZBTB20 ZFHX3 ZFHX4 ZNF385D

Column: develop-152-204735-TableS1.xlsx-Week_15-Unnamed_9
Genes (185): ABLIM2 AKAP6 ALK ANK2 ANK3 APBA1 ARFGEF3 ARHGAP26 ARPP21 ASTN1 ASTN2 ATCAY ATP8A2 ATRNL1 BICD1 CACNA1B CACNA2D1 CADM1 CADM2 CADPS CAMK4 CAMTA1 CCDC171 CDH2 CDH6 CELF3 CELF4 CHD5 CHGA CHL1 CHRM2 CHRNA3 CHRNA7 CLASP2 CNTN5 CNTNAP2 CRACD CRMP1 CTNNA2 CTNND2 CUX2 DCLK1 DCX DGKI DLG2 DLGAP2 DMD DNER DOCK3 DPF3 DPP6 DPYD DPYSL2 DPYSL3 DPYSL5 DSCAM ELAVL3 ELAVL4 EML5 ERC2 FAM163A FGF13 FMN2 FRMD4A FRY FSTL5 GAB2 GABRB3 GAP43 GARNL3 GNAO1 HDAC9 HECW1 HIVEP3 HS3ST5 HS6ST3 JAKMIP2 KALRN KCNB2 KCNH7 KCNIP4 KCNQ3 KCNQ5 KIF1B KIF21A KIF5A KIF5C KSR2 L1CAM LHFPL3 LINGO2 LRFN2 LSAMP MAP1B MAP2 MAP6 MAP7 MAPT MAST1 MCF2L2 MTCL3 MYO5A MYT1L NALF1 NBEA NCAM1 NCAM2 NCOA7 NELL2 NMNAT2 NOL4 NRG1 NRSN1 NSG2 NWD2 NYAP2 OLFM1 OLFM3 PAK3 PAK5 PCBP3 PCDH15 PCLO PCSK1N PHACTR1 PLD5 PLEKHA6 PLPP4 PLPPR5 PLXNA2 PLXNA4 PPFIA2 PPM1E PPP2R2B PRUNE2 PTPRO PTPRR RAB3C RALYL RAP1GAP2 RBMS3 RGS7 RIMBP2 RIMS1 RIMS2 RTN1 RUNDC3B RYR2 SCG2 SCN2A SCN3A SCN3B SCN8A SCN9A SEMA6D SEZ6L SGCZ SGIP1 SGSM1 SLC44A5 SLC4A8 SLC5A7 SLC8A1 SLIT3 SNAP91 SRRM3 SRRM4 STAC STMN2 STMN4 STXBP5L SYN2 SYT1 SYT11 SYT14 TMEM108 TMEM178B TSPAN7 UCHL1 UNC5C UNC79 UNC80 VAT1L XKR6 ZNF804A

Column: develop-152-204735-TableS1.xlsx-Week_15-Unnamed_13
Genes (187): ADGB AGBL4 AGR3 AK7 AK8 AK9 ANKFN1 ANKMY1 ARMC2 ARMC3 ATP2C2 BBOF1 BCAS1 C11orf16 C1orf87 C6orf118 C7orf57 CABCOCO1 CAPS CCDC146 CCDC17 CCDC170 CCDC187 CCDC190 CCDC30 CCDC39 CCDC40 CCDC60 CCDC81 CD24 CDHR3 CDHR4 CDS1 CEP126 CEP83 CFAP100 CFAP157 CFAP206 CFAP210 CFAP221 CFAP251 CFAP299 CFAP43 CFAP44 CFAP45 CFAP46 CFAP47 CFAP52 CFAP54 CFAP57 CFAP61 CFAP65 CFAP69 CFAP70 CFAP73 CFAP74 CFAP77 CFAP91 CFAP96 CHST9 CLIC6 CLXN CRACDL CROCC2 CSPP1 CSTPP1 DAW1 DCDC1 DLEC1 DNAAF1 DNAAF11 DNAH10 DNAH11 DNAH12 DNAH2 DNAH3 DNAH5 DNAH6 DNAH7 DNAH9 DNAI1 DNAI2 DNAI3 DNAI4 DNAI7 DRC1 DRC3 DRC9 DTHD1 DYNC2H1 DYNC2I1 DZANK1 ECT2L EFCAB6 EFHC1 EFHC2 ENKUR EPCAM ERICH3 FAM227A FANK1 FBXL13 FHAD1 FRMPD2 HYDIN IFT38 IFT54 IQCH IQUB KATNIP KCNE1 KIAA0825 KIAA2012 KIF27 KIF6 LDLRAD1 LEKR1 LMNTD1 LRGUK LRP11 LRRIQ1 MAP3K19 MLPH MNS1 MOK MS4A8 MUC16 MUC4 MYO5B NEK10 NEK11 NEK5 NME5 NPHP1 NSUN7 ODAD1 ODAD2 ODF2L PACRG PLAC8 PLCH1 PPIL6 PPP1R42 RABL2A RABL2B RAD9A RFX2 RFX3 RGS22 ROPN1L RP1 RPGR RSPH1 SAXO2 SERPINI2 SHANK2 SLC44A4 SLC7A2 SNTN SPAG16 SPAG17 SPAG6 SPATA13 SPATA17 SPATA18 SPATA6L SPEF2 STK33 TEKT1 TEX9 TMC5 TMEM190 TMEM231 TMEM232 TMEM67 TOGARAM2 TSGA10 TSPAN1 TTC21A TTC29 TTLL9 ULK4 VWA3A VWA3B WDR49 ZBBX ZNF440

Column: develop-152-204735-TableS1.xlsx-Week_15-Unnamed_17
Genes (182): ABCA13 ADGB AGBL4 AGR3 AK7 AK8 AK9 ANKFN1 ANKMY1 ANKRD45 ANKUB1 ARHGEF38 ARMC2 ARMC3 ARMH1 ASB14 ATP2C2 C11orf16 C1orf87 C6orf118 C7orf57 CABCOCO1 CCDC146 CCDC17 CCDC170 CCDC187 CCDC190 CCDC30 CCDC39 CCDC40 CCDC60 CCDC81 CD38 CDHR3 CDHR4 CEP126 CERKL CES1 CFAP100 CFAP157 CFAP206 CFAP210 CFAP221 CFAP251 CFAP299 CFAP43 CFAP44 CFAP45 CFAP46 CFAP47 CFAP52 CFAP53 CFAP54 CFAP57 CFAP61 CFAP65 CFAP69 CFAP70 CFAP73 CFAP74 CFAP77 CFAP91 CFAP96 CIBAR2 CLXN CRACDL CROCC2 DAW1 DCDC1 DLEC1 DNAAF1 DNAAF11 DNAH10 DNAH11 DNAH12 DNAH2 DNAH3 DNAH5 DNAH6 DNAH7 DNAH9 DNAI1 DNAI2 DNAI3 DNAI4 DNAI7 DNAJB13 DRC1 DRC3 DRC7 DRC9 DTHD1 DYNLRB2 DYNLT5 ECT2L EFCAB12 EFCAB6 EFHC2 EPCAM ERICH3 FAM227A FAM81B FANK1 FHAD1 FRMPD2 HYDIN IFT54 IL5RA IQCH IQUB KCNE1 KIAA2012 KIF27 KIF6 KLHL32 LDLRAD1 LEKR1 LMNTD1 LRGUK LRRIQ1 MAP3K19 MLPH MOK MS4A8 MUC16 NEK10 NEK11 NEK5 NME5 NRG4 ODAD1 ODAD2 ODAD4 PACRG PLAC8 PLCG2 PLCH1 PPIL6 PPP1R14C PPP1R42 PRR29 RFX2 RFX3 RGS22 ROPN1L RP1 RPGR RSPH1 RUNX1 SAXO2 SERPINI2 SLC44A4 SLC7A2 SLC9C2 SNTN SPAG16 SPAG17 SPAG6 SPATA17 SPATA18 SPATA6L SPEF2 STK33 SYTL3 TEKT1 TMC5 TMEM190 TMEM212 TMEM231 TMEM232 TOGARAM2 TSGA10 TSPAN1 TTC29 TTC34 TTLL10 ULK4 VWA3A VWA3B WDR49 WDR93 ZBBX

Column: develop-152-204735-TableS1.xlsx-Week_15-Unnamed_21
Genes (191): A2ML1 ABCA5 ABO ABTB3 ACP3 AFF1 ALCAM ANXA1 AQP3 ARAP2 ARHGAP32 ARPC2 ATL2 ATP13A4 ATP8B1 BCL11A BHLHE40 C1GALT1 CAMK1D CCSER1 CDCP1 CDH1 CDH26 CEACAM6 CELSR1 CLINT1 CLMB CMIP CNTN4 COBLL1 CORO2A CRYBG1 CSMD1 CTNND1 CUX1 CXADR CYRIB DDI2 DENND1B DHRS3 DSC2 DSC3 DSG2 DSG3 DSP EGFR EHF ELF1 ELF3 ELL2 EPB41L1 EPN2 ESRP1 EVPL FAF1 FAM135A FGFR3 FHIP1A FRMD6 GALNT7 GLIS3 GMDS GNG4 GPD2 GRHL1 GRHL2 H2AC6 HES1 HK1 IGF2BP3 IKZF2 IRAG2 ITPR2 JUN JUP KANK1 KDM7A KIAA1217 KIAA1671 KLF5 KREMEN1 KRT13 KRT19 KRT4 LLGL2 LMO7 LRBA LYPD6B MACC1 MAL2 MAP3K5 MARK2 MAST4 MCTP2 MECOM MLLT3 MPP7 MPZL2 MYH14 MYO1D MYO5B NAALADL2 NBEAL2 NCOA2 NDRG1 NEBL NECTIN1 NECTIN4 NEDD4L NHSL1 NIBAN2 NOS1AP NT5C2 NTN1 OSTF1 PABPC1 PARD3 PATJ PAX9 PCBD2 PDE4D PDLIM5 PDSS2 PIGN PITPNA PITX1 PKP1 PLD1 PLEKHA7 POF1B PPARG PPL PPM1L PPP1R13L PPP2R2A PRKCH PRKX PSD3 PTBP3 PTPN13 PTPRF RAB10 RAC1 RALA RAPGEF5 RASSF6 RBM47 RELCH RIPK4 RNF149 RREB1 SACK1B SAMD12 SAT1 SCEL SEMA4B SERINC5 SH3RF2 SIM2 SKAP2 SLCO3A1 SMAD3 SORL1 SPIDR SPINK5 STK38 STK39 STYK1 SUSD6 SVIL SYTL1 TACC2 TESK2 TET2 THRB TJP2 TMEM40 TMPRSS4 TNFAIP8 TOP6BL TP63 TPD52 TRIM29 TXNIP UBAC2 VMP1 WASF2 YBX3 ZBTB7C ZFP36L1 ZNF710

Column: develop-152-204735-TableS1.xlsx-Week_15-Unnamed_25
Genes (180): ABCA8 ADAM23 ADGRB3 ADGRG6 ADGRL3 ADGRV1 AFAP1L2 ANK2 ANKRD50 ANTXR2 AOPEP AP1S2 APP ARAP2 ARHGAP42 ARHGEF10 ARHGEF26 ATP8A1 CADM1 CADM2 CDH19 CDH2 CDH6 CELF2 CERT1 CHD7 CHL1 CHPT1 CIT CLASP2 COL12A1 COL18A1 COL20A1 COL25A1 COL28A1 CRISPLD1 CTNNA3 CTNND2 DAB1 DIP2B DISC1 DLEU7 DMD DNAJC1 DOCK10 DOCK5 DST EDNRB ELOVL2 EPB41L2 ERBB3 ERBB4 EYA1 FIGN FOXO1 FRAS1 FRMD3 FRMD5 GAB1 GABRA2 GABRB1 GAS7 GFRA1 GINS3 GNG2 GPM6B GRIK2 GRIK3 GULP1 HAND2 HYCC1 IGSF11 IGSF9B IL1RAPL1 INSC ITGA1 KCNH8 KHDRBS3 KIAA1217 KIRREL3 LAMA1 LAMA2 LGI4 LPAR1 LRRC4C LRRTM4 LSAMP MAP2 MAP3K1 MAP4K3 MAP4K4 MAP4K5 MAPRE2 MDGA2 MEF2C MEGF10 MEGF9 MGAT4C MVB12B NCAM2 NKAIN2 NKAIN3 NLGN1 NLGN4X NR6A1 NRXN1 NRXN3 OLFML2A P2RX7 PARD3B PCDH17 PCDH9 PCGF5 PCSK5 PDE4B PLP1 PLPP1 PLXDC2 POLR2F PPFIBP1 PPP2R2B PRDM16 PRIMA1 PRKCA PTEN PTPN13 PTPRJ PTPRZ1 QKI RASGEF1C RASSF4 RBMS3 RETREG1 RFTN2 ROR1 SASH1 SCN9A SECISBP2L SEMA3B SEMA3C SESN3 SH3D19 SHC4 SHISA9 SIPA1L1 SLC35F1 SNCA SNTB1 SORCS1 SOX10 SOX5 SOX6 SPTBN1 ST3GAL6 ST6GALNAC5 STARD13 STK32A STOX2 SYNPR SYT10 TANC1 TENM3 TGFB2 TGFBR2 THSD7A TMEM178B TMOD2 TOX TRHDE TRIM9 TRPM3 TSPAN11 WIPF1 XKR4 ZEB2 ZNF462 ZNF536 ZNF608 ZNF804A ZSWIM6

Column: develop-152-204735-TableS1.xlsx-Week_15-Unnamed_29
Genes (181): ABCA10 ABCA6 ABCA8 ABCA9 ADAM12 ADAM33 ADAMTS12 ADAMTS16 ADAMTS2 ADAMTS9 ADAMTSL1 ADAMTSL4 AHR AKAP12 ANTXR1 APBB2 ARHGAP10 ARHGAP20 ARHGAP28 ARHGAP42 ARHGEF10 ASAP1 BICC1 BNC2 BOC CCDC102B CDH11 CDK14 CHD9 CNTN4 COL12A1 COL14A1 COL16A1 COL1A1 COL1A2 COL21A1 COL3A1 COL5A1 COL5A2 COL6A2 COL6A3 COL6A6 COPA CPE DCLK1 DCN DDR2 DKK2 DKK3 DLC1 DOCK11 EBF1 EBF2 EBF3 EDA EDNRA EGFR EIF2B3 ENPEP EPB41L2 EPHB2 EPS8 EXT1 FAM110B FAM114A1 FAP FAT4 FBN1 FBN2 FER FLRT2 FNDC3B FSTL1 GAB1 GALNT17 GHR GLI2 GPC3 GPC6 GRK5 GUCY1A2 GXYLT2 JAG1 JAM2 KIRREL1 KLF12 KLHL29 LAMA4 LAMB1 LDB2 LDLRAD3 LHFPL2 LHFPL6 LIFR LRP1 LTBP4 MATN2 MCC MED13L MEOX2 MEST MFAP5 MID1 MRC2 NCOR2 NFIB NHS NHSL2 NID2 NOTCH3 NPAS3 NR2F1 NR2F2 NRP1 NTNG1 NTRK2 NTRK3 OAF OGN PAK3 PAWR PCOLCE PDE5A PDGFRB PDS5B PEAK1 PHACTR2 PHLDB1 PID1 PIEZO2 PKDCC PLAGL1 PLCL2 PLD1 PLEKHH2 PLSCR4 PLXDC2 POSTN PRICKLE1 PRKG1 PRRX1 PTCH2 PTK2 QTMAN RBMS3 RUNX1T1 SEC24D SEC31A SEMA5A SEMA5B SH3PXD2B SHOX2 SLC22A3 SLIT3 SNTB1 SPARC SPATS2L SPON1 STK3 SULT1E1 TCF7L1 TCF7L2 TENM2 TENM4 TENT5A TGFBI TLE1 TNS1 TNXB TRABD2B TWIST2 UACA UBE2E2 VIT VPS13B VSTM4 ZEB1 ZEB2 ZFPM2 ZNF385D ZNF521

Column: develop-152-204735-TableS1.xlsx-Week_15-Unnamed_33
Genes (190): A2M ABCA1 ABCA8 ADAM23 ADAMTS9 ADGRG6 AHR ANKRD50 ANTXR2 AP1S2 ARHGAP28 ARHGAP31 ARHGEF10 ARHGEF26 ASAP1 C3orf70 CALD1 CAV1 CD109 CDH11 CDH19 CELF2 CEP85L CLIC4 CNTNAP3B COL12A1 COL15A1 COL18A1 COL1A1 COL1A2 COL25A1 COL27A1 COL4A1 COL4A2 COL4A5 COLEC12 CORO1C CTNNA3 CYBRD1 DACH1 DISC1 DST DYSF EBF1 EDNRB EFNB2 ELMO1 ENTPD1 EPB41L2 ERG ETS1 FBLN1 FBXL7 FIGN FILIP1L FLNA FLRT2 FN1 FOXO1 FRAS1 FSTL1 GAB1 GHR GRB10 GRIP1 GRK5 GULP1 HLA-A HMCN1 HSPG2 HTRA1 HYCC1 IGFBP4 IGFBP7 IL6ST IRAK3 ITGA1 ITGA6 KCNMA1 KDR KHDRBS3 KIRREL1 KIRREL3 LAMA4 LAMB2 LAMC1 LDB2 LHFPL6 LIMCH1 LPAR6 LPP LRMDA LTBP1 MAN1A1 MCTP1 MEF2C MEGF6 MOXD1 MSRB3 MYH9 NFIB NIBAN1 NID1 NKAIN2 NKAIN3 NLGN1 NLGN4X NOTCH1 NPAS3 NR2F2 NRXN3 NTM NTN1 NXN OLFML2A PDE1C PDE7B PDGFC PGM5 PHLDB2 PIEZO1 PITPNC1 PLEKHG1 PLPP1 PLSCR4 PLXDC2 PLXND1 PMP22 POSTN PPFIBP1 PRKD1 PRRG1 PTPRE PTPRM PXDN QKI RAI14 RBPMS RERG RFTN2 RHOJ ROBO2 ROR1 ROR2 SASH1 SEMA3B SEMA5A SERPINH1 SHC4 SIPA1L1 SLC35F1 SMTN SORBS1 SOX5 SOX6 SPARC SPON1 ST3GAL6 ST6GAL1 ST6GALNAC3 STARD13 STOX2 TACC1 TANC1 TBC1D1 TFPI TGFB2 TGFBR2 TGFBR3 TGIF2 TIMP2 TIMP3 TNC TPM2 TRHDE TRPC6 TRPM3 TSHZ3 TSPAN11 VIM WASF3 WIPF1 WWTR1 ZCCHC24 ZDHHC14 ZEB2 ZFP36L2 ZFPM2 ZNF521 ZNF536

Column: develop-152-204735-TableS1.xlsx-Week_15-Unnamed_37
Genes (193): ABCG1 ABLIM1 ADAMTS9 ADCY4 ADGRF5 AFAP1L1 AFDN ANO2 ARAP3 ARHGAP17 ARHGAP29 ARHGAP31 ARL15 ARL4A ASAP1 B2M BMP2K CALCRL CARD10 CARD8 CAVIN1 CAVIN2 CCL14 CCL21 CD36 CDH5 CFI CHST15 CLDN5 CNTNAP3B COL4A1 COL4A2 CPNE8 CRIM1 CSGALNACT1 DIPK2B DOCK9 DYSF EBF1 ECSCR EFNB2 EGFL7 EGLN1 ELK3 ELMO1 EMCN ENG ERG ERICH1 ETS1 EXOC6 FBXL7 FGD5 FLI1 FLRT2 FLT4 FOXO1 FRMD4B GALNT18 GARRE1 GIMAP5 GIMAP8 GJA1 GNAS GNG11 GRB10 HIP1 HLA-A HLA-B HLA-E HOXD3 HSPG2 HYAL2 IGFBP4 IGFBP7 IL6ST INPP5D ITGA5 ITGA6 ITGB1 KALRN KANK3 KDR KIAA1671 KLF6 KLHL3 KLHL4 LAMC1 LAPTM5 LDB2 LIMCH1 LMBR1 LMO2 LRCH1 LRMDA LYN LYVE1 MAGI1 MAN1A1 MAP3K3 MAP4K2 MBNL1 MCF2L MCTP1 MEF2C MMRN1 MSN MYCT1 NALF1 NFAT5 NFATC1 NFIB NOD1 NOTCH1 NR2F2 NR5A2 NXN PECAM1 PELI2 PGM5 PKHD1L1 PLEKHG1 PLXND1 PODXL PPFIBP1 PPP1R13B PPP1R16B PPP3CA PRCP PREX2 PRKAG2 PRKAR1B PRKCH PROX1 PRR5L PRXL2A PTPRB PTPRE PTPRM QKI RALGAPA2 RAMP2 RAPGEF5 RASGRP3 RELN RHOJ RNF152 RPS6KA2 SASH1 SCARF1 SEMA6A SERPINH1 SH3TC1 SHANK3 SHE SMAD1 SNRK SNTG2 SNX25 SPTBN1 SPTLC2 SSH1 ST6GAL1 STAB2 STOX2 SULF2 TACC1 TEK TFPI TGFBR2 TGFBR3 THSD1 THSD7A TIE1 TIMP3 TJP1 TMEM255B TNFRSF11A TSPAN14 TSPAN18 TSPAN9 UACA UTRN VAV3 VIM VWF WNK1 WWTR1 YES1 ZDHHC14 ZEB1 ZFPM2 ZNF521

Column: develop-152-204735-TableS1.xlsx-Week_15-Unnamed_41
Genes (188): ABCC1 ACACB ACTA2 ACTG2 ACTN1 ADAM19 ADAMTSL1 ADCY5 AKAP13 ARHGAP6 ARMC9 ASB2 ATL2 ATP2B4 BMPR1A BMPR1B C3orf70 CACNA1C CACNB2 CALD1 CAP2 CAPZB CDK6 CELF2 CHRM2 CHRM3 CHST15 CKB CNN1 CNTNAP3 CNTNAP3B COL12A1 COL4A1 COL4A2 COL4A5 COL4A6 COL6A3 COLEC12 CORO1C CPXM2 CRISPLD2 CSRP1 CTIF CTNNA3 DAAM2 DAB2IP DENND2B DES DGKG DMD DMPK DOCK3 DOCK9 DSTN DTNA EEPD1 EHBP1L1 ENTPD1 EPHA6 ETV6 FAT3 FAXC FBXO32 FERMT2 FGFR2 FHL1 FLNA FLNB FN1 FNBP1 FOXP2 GPM6A GREM2 HACD1 HEPH HIF3A HLF HPSE2 HSPG2 IGSF9B IL4R INKA2 IRAG1 ITGA1 JPH2 KANK2 KCND3 KCNMA1 KLF7 LAMA4 LDB3 LIMS2 LMOD1 LPP LTBP1 MACF1 MAMDC2 MAP3K20 MICAL2 MICAL3 MSRB3 MTCL1 MTUS2 MYH11 MYH9 MYL9 MYLK MYOCD MYOF MYOM1 NAV2 NDE1 NEGR1 NEXN NID1 NKD1 NLGN1 NPNT NPTN NRP2 NRXN3 NTM NTN1 NXN PALM2AKAP2 PARD3B PARVA PCDH7 PDE1C PDGFC PDLIM3 PDLIM5 PDLIM7 PDZRN3 PDZRN4 PGM5 PPP1CB PPP1R12A PPP1R12B PRICKLE2 PRUNE2 PTBP2 RABGAP1 RAP1A RASSF3 RBPMS REEP1 RGS6 RNF150 ROR2 RPS6KA5 RYR2 RYR3 SAMD4A SEMA3A SH3BGRL SLC27A6 SLMAP SMTN SORBS1 SPEG STAMBPL1 STARD13 STARD9 STK38L STK39 SVIL SYNM SYNPO2 TACC1 TAGLN TBC1D1 TENM1 TNIK TNRC18 TNS1 TPM1 TPM2 TPM4 TRAF5 TSHZ3 TSPAN2 TUBB6 VCL WFDC1 WLS WNK2 ZNF385B

Column: develop-152-204735-TableS1.xlsx-Week_15-Unnamed_45
Genes (174): ADGRB3 ADGRL3 AKAP6 AKT3 ALK ANK2 ARPP21 ATCAY ATP11A ATP8A1 BASP1 BICD1 BNC2 CACNA1B CACNA2D1 CADM1 CADM2 CADPS CAMK4 CAMTA1 CCDC171 CCSER1 CDH12 CDH13 CDH2 CDH24 CECR2 CELF3 CELF4 CHD7 CHRNA3 CHRNA7 CLASP2 CNOT4 CNTN5 CNTNAP2 CRACD CTNNA2 CTNND2 DCX DGKI DLGAP2 DOCK10 DPF3 DPP6 DPYD DPYSL2 DPYSL3 DPYSL5 DSCAM ELAVL3 ELAVL4 EML5 ENOX1 EPHA7 FAM163A FGF13 FMN2 FNBP1L FRY GAB2 GABRB3 GAP43 GLCE GNAO1 GPC6 GPR137C GRIA2 GSE1 HAND2 HDAC9 HEATR5A HS3ST5 HS6ST3 JAKMIP2 KALRN KAZN KCNH8 KCNIP4 KCNK2 KCNQ5 KIDINS220 KIF1B KIF21A KIF5C LHFPL3 LSAMP MAGI2 MAML3 MAP1B MAP2 MAP6 MAP7 MAPT MBD5 MEIS1 MTCL3 MYCBP2 MYEF2 MYT1 MYT1L NCAM1 NCAM2 NCOA7 NELL2 NMNAT2 NOL4 NREP NRSN1 NYAP2 OTUD7A PCBP3 PCDH9 PCLO PCNX2 PDE4B PHACTR1 PKD2 PLCB1 PLD5 PLEKHA6 PLXNA2 PPP2R2B PTPRG PTPRR RAB3C RALYL RAMP1 RAP1GAP2 RAPGEF6 RBFOX1 RBMS3 RERE RIMBP2 RIMS2 RTN3 RYR2 SATB2 SEMA6D SGIP1 SGSM1 SLC44A5 SLIT1 SLIT3 SNAP91 SOX4 SRGAP3 SRRM3 SRRM4 STAC STMN2 SYN2 SYT1 SYT14 TAPT1 TCF4 TCF7L2 TMEM108 TMEM178B TNPO1 TOX TOX3 TRIM2 TRIO TTL UNC5C UNC79 UNC80 XKR4 XKR6 XYLT1 ZNF536 ZNF704 ZNF804A

Column: develop-152-204735-TableS2.xlsx-Oesophagus_multiome-Unnamed_1
Genes (193): A2ML1 ABI1 ACSL1 ADK AFDN AFF1 ALCAM ANXA1 ANXA2 ARAP2 ARHGAP32 ATL2 ATP13A4 BARX2 BNIPL C1GALT1 CAST CDH26 CELSR1 CHD2 CLDN7 CLINT1 CLIP1 CLMN CMIP CMTM7 CNTN4 CORO2A CRYBG1 CSMD1 CTNND1 CUX1 DAAM1 DDI2 DENND1B DHRS3 DOCK9 DSC2 DSG3 DSP EGFR EHF ELF1 ELF3 ELF5 EPB41L4A EPN2 ESRP1 ETS2 ETV6 EXOC6B EYA2 FAM135A FHIP1A FOXJ3 FRMD6 FRRS1 FUT3 GAREM1 GLIS3 GNG4 GNL3 GPD2 GRHL1 GRHL2 H2AC6 HK1 IGF2BP2 IGF2BP3 IKZF2 IRAG2 ITCH JUP KANK1 KATNIP KDM7A KIAA1217 KIAA1671 KLF5 KRT13 KRT19 KRT4 KSR1 LMO7 LNX1 MACC1 MAL2 MAML2 MAST4 MBD2 MCTP2 MECOM MPP7 MTMR3 MUC16 MYH14 MYO5B NAALADL2 NAMPT NBEAL2 NCOA2 NDFIP2 NDRG1 NEBL NECTIN1 NECTIN4 NET1 NHSL1 NOS1AP NOTCH2 NR3C2 NT5C2 NTN1 PABPC1 PARD3 PATJ PDE4D PDLIM5 PDSS2 PDZD2 PELI1 PKN2 PLD1 PLEKHA7 PLEKHG1 PPL PPM1L PPP1CB PPP2R2A PPP4R1 PRKCH PSD3 PTBP3 PTPN13 PTPN3 RAC1 RAD51B RALA RALGPS2 RAPGEF5 RBM47 RELCH REPS1 REV1 RIOK3 RNF145 RNF149 RREB1 RUNX2 SAMD12 SCEL SERINC5 SIM2 SIPA1L2 SKAP2 SLC22A23 SLCO3A1 SLK SMAD3 SMC5 SORBS2 SORL1 SPINK5 SRGAP1 STK38 STK39 STRBP STYK1 SVIL SYTL4 TAX1BP1 TESK2 TET2 THRB TJP1 TMEM117 TMEM154 TMEM40 TMPRSS11A TMPRSS4 TOM1L2 TOP6BL TP63 TPD52 TRA2A TSC22D2 UBAC2 UST VMP1 WASF2 YAP1 YBX3 ZSWIM6

Column: develop-152-204735-TableS2.xlsx-Oesophagus_multiome-Unnamed_5
Genes (187): ABCC5 ACACB ACSL3 ACTN4 ADAM9 ADAMTSL1 ADSS2 AFTPH AHCYL2 ALDH1A1 ANKMY2 ANXA10 APBB2 ARFGEF2 ARHGAP17 ARHGAP18 ARHGEF28 ATP11B ATP1B1 ATP4A ATP4B B4GALNT3 BAIAP2L1 BMPR1B BTBD3 BZW2 C3orf52 CA8 CACHD1 CASZ1 CBLIF CCSER1 CDK6 CEP350 CHCHD3 CHPT1 CHRM3 CHSY1 CLIC6 CMTM4 COBL COBLL1 CPEB2 CPEB4 CTIF CYP3A5 DESI2 DGKD DLGAP1 DMXL1 DPP10 DUSP4 EEPD1 EGFR ELOVL7 EPB41L1 ESRRG ESYT2 EZR FA2H FAM110B FAM13A FAM162A FARP1 FARP2 FBXL17 FGD4 FHIP1A FHIT FNIP2 FOXN3 FOXP1 FRMD5 FUT1 GATA6 GCNT2 GMNN GPHN GPT2 GREM2 HELZ HIP1R HK2 HPCAL1 IGFBP2 INTS13 ITPR2 KANK1 KCNE2 KCNJ16 KCNQ1 KIAA1958 LARGE1 LIFR LMBR1 LRBA LRIG1 MAGI1 MAP3K21 MAP4K3 MBOAT1 ME3 MECOM MITF MOB3B MPC1 MSI2 MTUS1 MYO10 MYRIP NCAM1 NDRG1 NEDD4L NFE2L2 NFYC NNT NOSTRIN NPAS2 NR3C2 NT5DC1 NTN4 OCLN PACSIN2 PAG1 PARD3B PATJ PDCD4 PELI2 PGCKA1 PIK3C2G PLOD2 PPARGC1A PPP2R1B PPP2R5A PRDM16 PRELID2 PRKAG2 PRKD1 PRSS23 PSD3 PTK2 PTTG1IP PWWP2A RAB11FIP2 RAP1GAP2 RAPGEF4 RBM47 REXO2 RGMB RPS6KC1 SIK2 SLC16A7 SLC19A2 SLC60A1 STK17A STK17B SUCLG2 SULT1C2 TBC1D14 TBC1D4 TFCP2L1 TGFBRAP1 THRB THSD4 TM7SF3 TMEM108 TMEM116 TMEM161B TMPRSS2 TOR1AIP2 TOX3 TPD52L1 TRAK1 TRIM50 TRIM73 TTC6 UBL3 UGCG UPRT UVRAG VAV3 VPS13D WASF3 WDFY3 WDR37 WWOX ZNF385B

Column: develop-152-204735-TableS2.xlsx-Oesophagus_multiome-Unnamed_9
Genes (190): ABCC3 ABLIM1 ADAM28 ADCY2 AGPAT5 AGR2 ANXA10 ANXA3 ANXA4 ARFGEF3 ARHGAP24 ARHGAP8 ARHGEF28 ARHGEF38 ASPH ATP11B ATP13A3 ATP13A4 ATP8B1 ATP9A BACE2 BAIAP2L1 BCAS1 C1GALT1 CADPS2 CAMK2D CAPN8 CARMIL1 CBLB CCSER1 CD2AP CDC14B CDC42BPA CDK14 CEMIP2 CLDN18 CLINT1 COBLL1 COL27A1 CSGALNACT1 CXADR CYSTM1 DAPK1 DEPTOR DGKD DNM2 DRAM1 EDEM3 EGLN3 ELF1 ELF3 ERGIC1 ERO1A ERRFI1 ETNK1 EVI5 FAM107B FAM13A FAR1 FARP1 FGD4 FLNB FNDC3B FOXP1 FREM2 FRY FUT8 GALNT13 GALNT3 GATA6 GBP2 GCNT1 GFPT1 GMDS GNAQ GPR39 GPRC5A GRAMD2B GRHL2 ICA1 IMPA2 IQGAP2 KCNJ3 KDM4C KIF13B KLF5 LAMA3 LARGE1 LGR4 LIPH LLGL2 LMO7 LPP LRBA LYPD6B LYZ MACC1 MAGI1 MAP3K5 MCU MECOM MLLT3 MLPH MOB3B MUC1 MUC5AC MUC5B MYO10 MYO5C MYO6 MYRF NBEAL1 NDRG1 NEBL NEDD4L NPAS2 NTN1 PARP4 PATJ PDCD4 PGCKA1 PHACTR2 PIK3C2A PIK3C2G PIP5K1B PKHD1 PLAC8 PLCH1 PLEKHA7 PLS1 POF1B PPARG PPFIBP2 PPM1H PRDM16 PRELID2 PRKCI PTPRD PTPRK PTPRN2 QSOX1 RAB27B RALGAPA2 RASSF6 RBM47 RNASET2 ROR1 RUNX1 SACK1B SAMD12 SEL1L3 SH3RF1 SH3RF2 SHANK2 SHROOM3 SIPA1L1 SLC12A2 SLC2A1 SLC38A11 SLC41A2 SLC4A4 SPINK1 SSH2 STK39 STYK1 SUCLG2 SULT1C2 SYNE2 SYTL2 TC2N THRB TJP2 TLN2 TM9SF3 TNS3 TOX3 TPD52 TRIM2 TSPAN5 TTC6 TXNIP UBL3 UNC13C USP53 USP54 VEGFA VMP1 WWP1 ZDHHC7 ZNF608

Column: develop-152-204735-TableS2.xlsx-Oesophagus_multiome-Unnamed_13
Genes (188): ABCA13 ADGB AGBL4 AK9 ANKDD1B ANKFN1 ARL6 ARMC2 ARMC3 BBOF1 BBS5 BBS9 C11orf16 C6orf118 C8orf34 CAPS2 CCDC146 CCDC148 CCDC170 CCDC187 CCDC190 CCDC30 CCDC39 CCDC40 CCDC60 CCDC81 CDC14A CDHR3 CDHR4 CDS1 CEP126 CEP83 CFAP100 CFAP157 CFAP206 CFAP210 CFAP221 CFAP251 CFAP299 CFAP43 CFAP44 CFAP45 CFAP46 CFAP47 CFAP52 CFAP54 CFAP61 CFAP69 CFAP70 CFAP73 CFAP74 CFAP77 CFAP91 CFAP95 CFAP96 CHST9 CIBAR2 CLXN CNTRL CRACDL CROCC2 CSPP1 CSTPP1 DAW1 DCDC1 DIXDC1 DLEC1 DNAAF1 DNAAF11 DNAAF4 DNAH10 DNAH11 DNAH12 DNAH3 DNAH5 DNAH6 DNAH7 DNAH9 DNAI1 DNAI2 DNAI3 DNAI4 DNAI7 DRC1 DRC3 DRC8 DRC9 DTHD1 DYNC2H1 DYNLT5 DZANK1 DZIP3 EFCAB6 EFHC1 EFHC2 EPB41L4B ERICH3 FABP6 FAM227A FANK1 FHAD1 FRMPD2 HYDIN IFT122 IFT54 IFT56 IFT57 IFT80 IFT88 IQCH IQUB KATNIP KCNE1 KIAA0825 KIAA2012 KIF27 KLHL32 LCA5 LMNTD1 LRGUK LRP11 LRRIQ1 LY75 MAP3K19 MAPK10 MIPEP MLF1 MNS1 MOK MS4A8 MUC16 NCALD NEK10 NEK11 NEK5 NME5 NPHP1 NSUN7 ODAD1 ODAD2 ODF2L PACRG PLCH1 PPIL6 PTRH1 RABL2A RABL2B RFX3 RGS22 RNLS ROPN1L RP1 RPGR RPGRIP1L RSPH1 SERPINI2 SH3GL3 SLC7A2 SLC9C1 SPAG16 SPAG17 SPAG6 SPATA17 SPATA18 SPATA6 SPATA6L SPEF2 STK33 SYTL3 TEKT1 TEX9 TMC5 TMEM231 TMEM232 TMEM67 TOGARAM2 TSGA10 TTC21A TTC21B TTC29 TTLL10 TTLL5 ULK4 VWA3A VWA3B WDR19 WDR49 ZBBX

Column: develop-152-204735-TableS2.xlsx-Oesophagus_multiome-Unnamed_17
Genes (182): ABCA8 ADAM23 ADGRB3 ADGRG6 ADGRL3 ADGRV1 AKT3 ANK2 ANKRD44 ANKRD50 ANTXR1 AOPEP AP1S2 APP ARAP2 ARHGAP42 ARHGEF10 ARHGEF26 ARNT2 ATP8A1 AUTS2 BCHE BCL2 CADM1 CADM2 CALD1 CDH19 CECR2 CELF2 CERT1 CHD7 CHL1 CLASP1 CLASP2 CLIP4 CNTN1 COL12A1 COL18A1 COL25A1 COL28A1 COL5A2 CTNNA3 CTNNAL1 DAB1 DIP2B DISC1 DMD DNAJC1 DOCK10 DOCK5 DPP10 DST DTNA ELOVL2 EPB41L2 ERBB4 EYA1 FBXL7 FIGN FRAS1 FRMD5 GAB1 GABRA2 GABRB1 GAS7 GFRA1 GPM6B GRIK2 GRIK3 GULP1 HAND2 HMCN1 HYCC1 ID2 IGSF11 IL1RAPL1 IL1RAPL2 ITGA1 KCNH8 KHDRBS3 KIF13A LAMA2 LGI4 LRRC4C LRRTM4 LSAMP MAP2 MAP3K1 MAP4K3 MAP4K4 MAP4K5 MAPRE2 MDGA2 MEF2C MEGF10 MEGF9 MGAT4C MPPED2 NCAM2 NFIA NKAIN2 NKAIN3 NLGN1 NLGN4X NRXN1 NRXN3 OLFML2A P2RX7 PCDH17 PCDH9 PCSK5 PDE1C PDE4B PIEZO2 PIP4K2A PLCB4 PLPP1 PLXDC2 POLR2F PPFIBP1 PPP2R2B PRIMA1 PRKCA PRKD1 PRR16 PTEN PTPN13 PTPRJ PTPRM PTPRZ1 PXDN PXK QKI RASSF4 RBMS3 RETREG1 RFTN2 RNF150 ROR1 SAMHD1 SASH1 SCN9A SECISBP2L SEMA3C SEMA3D SESN3 SGCD SHC4 SHISA9 SIPA1L2 SLC35F1 SNTB1 SORCS1 SOX5 SOX6 SPTBN1 ST3GAL6 STARD13 STK32A STOX2 SYNPR SYT1 TCF4 TENM3 TGFB2 TGFBR2 THSD7A TIMP2 TMEM178B TOX TRHDE TRIM9 TRPM3 VCAN VGLL3 VIM WIPF1 ZEB1 ZEB2 ZFHX4 ZNF536 ZNF804A
